Paper: PMC8192868
Gene lists read by software from the paper's tables and supplementary files (Rummagene). Names were converted to human gene symbols, whatever the organism studied; row order is not kept.

Column: mmc4.xlsx-siRNA-Gene_Symbol
Caption: Multimedia component 4
Genes (20): PDIA4, PDIA2, AGR2, AGR3, PDIA6, PDIA3, FKBP10, SIL1, TMX1, TXNDC5, TXNDC12, ERP44, DNAJC10, ERP27, PDIA5, TMX3, SURF4, P4HB, TMX2, ERP29
